Source: Rummagene, which extracts columns of genes from supplementary tables. Genes are given as human symbols even where the study used another organism, and not in the table's order.

Genes (7): STAT1, STAT2, STAT3, STAT4, STAT5A, STAT5B, STAT6
Column: fgene-12-625234.nxml--Gene
Caption: prognostic value of STATs in LGG/GBM and IDH wild-type/mutated, respectively. The result showed that STAT1/2/**3**  Subgroup analysis of the prognostic value of STATs in CGGASTAT1STAT2STAT3STAT4STAT5ASTAT5BSTAT6The new model

Paper: PMC8283826
